Paper: PMC7016994
Gene lists read by software from the paper's tables and supplementary files (Rummagene). Names were converted to human gene symbols, whatever the organism studied; row order is not kept.

Column: cells-09-00074.nxml--Cytokine
Genes (5): IL1B, IL15, IL17A, IL6, TNFSF11
